Gene lists read by software from the paper's tables and supplementary files (Rummagene). Names were converted to human gene symbols, whatever the organism studied; row order is not kept.

Genes (56): ABCC10 ACTG1 ADARB1 AGER ANKRD52 ARID3B ARPC1B AURKB B4GAT1 BOC CD164 CDS2 CIT CSK DDIT4 DOT1L ECD EXOC5 FNBP1 GNAL GPT2 HCN3 HES6 IFIH1 IL4R KRT15 KRT8 MAP3K14 MID1IP1 MT1X MUC1 NT5DC3 OAS3 ORAI2 POMGNT1 PRAG1 PSMB8 RAPGEFL1 RASSF2 RNF157 SLC12A7 SLC16A4 SLC45A3 SRGAP2B STIL TBC1D30 TRO TSPAN14 TTC33 UGGT2 UHRF1 USB1 ZFAND3 ZNF480 ZNF544 ZNF761
Column: 41419_2024_6736_MOESM1_ESM.pdf-3-Unnamed_0

Genes (58): ADCY9 AGAP9 ALKBH5 ANKRD1 BBC3 CCDC121 CEP350 CNST DRC12 DYNLT2 FAT3 GPR63 GPR85 GRB2 GSX2 GTPBP2 ILRUN IRAK1BP1 ISCA1 JAG2 KBTBD8 KDM6B KIF14 KLF13 LIFR LONRF1 LPAR4 MARK4 MICB NDUFS2 NHLRC3 NUDCD3 PLOD2 POMK RARB SAMD11 SAMD4B SDC1 SESN2 SLC1A3 SLC39A9 SLC4A11 SLC4A8 SMARCD3 TAF8 TECPR2 TICAM2 TMCC3 TMEM158 ZBED4 ZCCHC2 ZNF138 ZNF174 ZNF251 ZNF317 ZNF629 ZNF772 ZNF845
Column: 41419_2024_6736_MOESM1_ESM.pdf-4-PARP10

Genes (56): C14orf93 CASP2 CBS CLCN4 CLTB CPEB2 DIRAS1 DLX1 DNAJC5 DPH3 EBF1 EPDR1 EPHB3 ERC2 ERLIN1 FAIM2 FAM169A FBLIM1 FHOD1 FYCO1 GABPB2 LBH LEPR LMBRD2 MAP3K10 MAZ METTL27 MYADM MYRF NACC2 NOL9 ODAD4 OTULINL PRKAR2A PWWP3B PYGB RAD52 SART1 SMIM10L2A SUN2 SWAP70 SYNM TBC1D2 TBC1D2B TJP2 TMEM181 TOR4A TRAF7 TRIM44 TUT7 VCL YBEY ZNF134 ZNF202 ZNF71 ZNF76
Column: 41419_2024_6736_MOESM1_ESM.pdf-5-KBTBD2

Genes (57): ANGPT2 APOBEC3C ATP11C CALU CAPS COL12A1 COL9A2 CTDSPL2 DENND2A DESI1 EFCAB14 FLNB GABRE GATAD2A HOXB3 HOXC5 HSDL2 IL27RA KIAA0319 KIF5C MECOM MED12L MRAS MYL5 NALF1 NDUFS6 NMNAT1 NUCKS1 OSBP PAQR6 PDK1 PEG10 PHLDB2 PLEKHA6 PODXL2 PPIF PRR36 PYGO2 RAPGEF1 RBM15B RMND5A RNPS1 SF3B2 SH3BP5 SKOR1 SMARCE1 SMIM10 SMYD5 SPAG8 SPATA6L SRPK3 TMEM43 TMOD1 ULBP3 ZBTB4 ZNF320 ZNF483
Column: 41419_2024_6736_MOESM1_ESM.pdf-7-ARHGEF4

Genes (59): ACO2 AK4 ASNS ATF1 ATPSCKMT BAHCC1 BMP4 BTG2 CDON CLIP2 CYB5R5 DLG5 DUSP3 EID2B ENKUR EXT2 EXTL3 GNAQ GPBP1L1 HDGFL2 HEMK1 HLX HMGB2 HRH2 IQSEC1 ITPKA KAT2B KATNAL1 KCNE4 KDR KHNYN MAP6D1 MBD6 MORN1 MORN3 MRFAP1 MTSS2 NCSTN NGLY1 PACSIN3 PLXDC1 PSAT1 RAB17 RNASET2 RNF187 RPS6KL1 SCRIB SLC29A1 SLC29A4 SPMIP4 TMX3 TNS2 U2AF2 VPS37B XPC ZMIZ1 ZNF17 ZNF397 ZNF426
Column: 41419_2024_6736_MOESM1_ESM.pdf-8-BCL2

Genes (53): ADAMTS3 ARRDC4 ATP13A3 CALHM2 CDK16 CEACAM19 CEND1 CHAC1 CLDN1 CSF1R DAPK1 DCBLD1 DKK1 EPN1 ERCC5 ERMAP ERO1A FAM131B FGD6 FZD5 GCOM1 GFOD1 GFPT2 GPD2 KDM1A KIAA0408 LIF MCF2L2 PIGW PIGZ PLA2G12A PRTG RAC1 RASD2 SGPP1 SLC36A1 SLCO4A1 SMAD6 SNAI2 TNFAIP2 TPP2 TPRG1 TRIOBP USP22 VAT1L WNT5A XKR4 ZBTB7A ZDHHC7 ZNF263 ZNF302 ZNF766 ZNFX1
Column: 41419_2024_6736_MOESM1_ESM.pdf-10-PIAS1

Genes (56): AFAP1L2 ALDH1L2 ARHGEF16 BCL7A C1QTNF2 CEBPD CNN1 COL4A1 CRK DDIT3 DIAPH3 DIPK1B DISP2 DLX4 DTX4 ELF3 FLI1 GNG12 GPR3 H2AC6 HIPK3 IGSF9 KCND3 KCNH2 KIAA0040 KITLG LONP1 LYPD3 MBNL1 MED11 MME NES NFKBIA NOLC1 OGFR OSGIN1 PEAR1 PLAGL1 PRELID2 R3HCC1 RAB3B RTN4RL1 SALL4 SCARA3 SCG2 SOHLH2 STK40 TACSTD2 TEN1 TPM4 TRIM55 TSPAN15 VGLL4 YJEFN3 ZDHHC16 ZSWIM4
Column: 41419_2024_6736_MOESM1_ESM.pdf-12-TGFA

Genes (59): ATP2A2 ATP6V0E1 BNIP3L CCL2 CCND1 CLIP1 COL18A1 COL4A1 CPA4 CRISPLD2 CRK DEPDC1B ERLIN2 FAM47E-STBD1 GABRQ GANAB GNG12 GOLGA2 HIC1 HIPK3 HMOX1 HNRNPC IFIT1 IL6ST IQSEC1 KANK4 KCNB1 LAPTM5 LFNG MAT2B MRPL33 MX1 NES NUPR1 OGFR PCDHGB2 PCK2 PIGS PROS1 PTPRZ1 R3HDM4 RBM15 RDX RNF38 SEMA6B SERINC2 SETD7 SLC12A2 SLC35B4 SOST STK40 STRA6 TLNRD1 TOMM22 TRIB3 TSPAN15 ZDHHC16 ZNF469 ZSCAN29
Column: 41419_2024_6736_MOESM1_ESM.pdf-14-gene_name

Genes (59): ARHGAP21 ASPNAT BST2 CA13 CCNA1 CD24 CDK16 CHST14 CLIP2 COX6B2 EDN2 ELF4 ENSA FAM32A FBXL18 FLI1 FOXP4 GAL3ST1 GLE1 GPR158 HELZ2 IFI44 IFI6 ITPRIP KCND3 KCNH2 KIF1C LONP1 MBNL1 MESD MME NACAD NFKBIA NOLC1 NSUN2 OAS2 OSGIN1 PIAS1 PIPOX PLAGL1 PTGES R3HCC1 RAB3B RSAD2 SCN4B SMIM13 SNN SOX12 STX12 TGFB2 THBS4 TPM4 TRIOBP TTYH3 TUFT1 VGLL4 ZBTB12 ZMAT2 ZSWIM4
Column: 41419_2024_6736_MOESM1_ESM.pdf-15-SCARA3

Genes (60): ATG4D BACE1 CCN5 CHAC1 CLDN4 CNTNAP1 COL5A2 CRABP2 CTSK CYP26B1 DHX40 DIAPH3 DPYSL3 EPN1 FAM234B FSTL3 GDF15 GFPT2 GNPDA1 GOLIM4 H2AC6 HDGFL2 HIPK2 HYPK IFI44L ISY1-RAB43 KCTD12 L1CAM LAMA4 MAP1LC3C MED11 MEST MFN1 NCS1 NFE2L1 OAS1 PDGFB PHF1 PRELID2 PRKCA RABL6 RAD23A RAPGEF3 RIMKLA SLC27A6 SOX18 SUCO SURF4 SUSD2 TCF3 TGFA TMC6 TMX3 TRIM9 TSPYL4 USP22 VPS37B XPC ZBTB7A ZNF91
Column: 41419_2024_6736_MOESM1_ESM.pdf-16-TNFAIP2

Genes (61): A2M ADAM15 ADGRB2 AMN1 ARHGEF16 ARL5B CABP7 CAMP CDH23 CENPM CLDN1 CLTB CREBL2 CSTB CXADR DHCR7 ERO1A EVI5L FMC1 GALNT13 GNAL GPD2 GPR3 HABP4 HKDC1 HMGB2 HOXB3 ICMT KDM4A LGI3 LPCAT1 MKNK2 MMGT1 NGLY1 OTUD4 PAFAH1B2 PLA2G12A PSKH1 PTBP2 RAB15 RAB21 RIGI RIT1 RNF187 RPL26L1 SCG2 SCNN1A SH3BP1 SHISAL1 SLC12A8 SLC29A1 SRPX2 STK4 SYNJ2 TBC1D9B TNRC6C UBE2V2 UBE3A VAT1L ZDHHC7 ZMIZ1
Column: 41419_2024_6736_MOESM1_ESM.pdf-17-TMEM120A

Genes (59): ALDOC APOBEC3G ATP13A3 C9orf78 CA9 CCDC194 CDK14 DESI1 DHX37 DIRAS3 DKK1 FBXW10B FICD FPGT-TNNI3K FPR1 HNRNPA1L2 HPSE IFI16 IFI27 IFT27 IL1B KAT2B LBR LGI2 MBD6 MYADM NUP50 PANX2 PCNX3 PITX2 PKD2 PLEKHB2 PLPPR2 PNMA8A PRKCZ PSAT1 PYGO2 RAC1 RALA RTN4RL1 SCCPDH SELENOP SFT2D2 SIK1 SLC35F1 SNCAIP SPP1 SRD5A1 STARD4 STAT1 TFAM TIPE1 TLCD4 TLE5 TP53INP1 TXNIP WBP11 WBP4 ZBTB4
Column: 41419_2024_6736_MOESM1_ESM.pdf-18-TNS3

Genes (56): ABCC2 ACO2 ANKRD52 ATP11B BCL2L13 C3 C6orf47 CASD1 CDON CEND1 CTDSPL2 CTXN1 DCBLD1 DDIT3 DEPP1 DISP2 DLG5 ERMAP FAM219B FBLIM1 FZD5 GPAA1 GYG2 HIGD1A IFI35 ISG15 IWS1 KATNAL1 KIT KRT13 MACROH2A1 NFKBIB NUDCD3 OSBP PACSIN3 PCDHGA2 PDGFD PDK1 PDSS2 PRLR PTPRG RRAD RRM2 SAMD11 SCRIB SLC16A3 SMAD6 SOX21 TBC1D10B TMEM43 TSPAN17 U2AF2 ZNF28 ZNF471 ZNF76 ZW10
Column: 41419_2024_6736_MOESM1_ESM.pdf-19-PNMA8C

Genes (57): ABHD14A AP3B2 APOBEC3C ARHGEF4 ASNS B4GAT1 C2orf68 CAPS CASP7 COL1A1 DENND5A EIF1AD ENPP4 EXT2 GABRE GPBP1L1 GPC1 GSTZ1 GUCD1 HSDL2 IFIH1 INPP5A KBTBD2 KCNH3 KDM1A KLHDC3 LANCL3 LIF LRRC17 LYPD3 LZIC MEX3C MTMR6 NCSTN NDUFA5 NREP PID1 PLCXD2 PLEKHS1 RBM15B RMND5A RRBP1 SART1 SF3B2 SH3BP5 SMARCE1 STX2 SYNM TMTC1 TNFSF18 TPP2 TRIM69 TUBB4A TUBB6 ULBP3 VAV3 ZDHHC18
Column: 41419_2024_6736_MOESM1_ESM.pdf-20-UGT8

Genes (58): APEX1 APH1B ATF1 ATP2A3 CADM2 CCNJL CDC14B CDNF CEBPA CEP20 CLIP4 CSDC2 DAAM2 DNAJC5 ECI1 EXO1 FLNB GCH1 GNAQ H2BC5 HERC5 IFITM1 IL32 IRAK1 KIAA0040 KIF3A LZTS1 MICB NACC1 NOTCH3 NUCKS1 OAS3 PFKL PFKP PIGW PODXL2 PPP1R37 PPP1R9B PXDN RNPS1 SFXN1 SGPP1 SHFL SLC44A5 SMU1 SMYD5 SYDE1 SYNJ2BP TBC1D2B TK1 TMEM181 TNFRSF19 TNS1 WDTC1 ZER1 ZFP90 ZNF429 ZNF766
Column: 41419_2024_6736_MOESM1_ESM.pdf-21-ZNF251

Genes (60): AACS AFAP1L2 AGL AKAP5 ARHGDIB ARRDC4 ATXN7L3B BHLHE41 BTG2 CLCA2 DHX58 ECD EIF3CL ELOVL7 EOGT FHOD1 GCHFR GRHL3 GTF2A1 IGDCC4 JPH4 KCNK12 KDR KITLG KLF13 LAT2 LRP2 MAP3K14 MFSD1 MRPL36 NAV1 NMNAT1 NXN PDGFA PDLIM1 PITHD1 POPDC1 PRKAA2 PRKCD PTPRU PYCR1 RAB20 RAB5B RHOBTB1 RUBCN SYCP2L TIMM17A TMEM33 TNS2 TOMM34 TOR4A TRAF7 UTP18 VCL VEGFC VWA1 XKR4 ZNF25 ZNF415 ZNF468
Column: 41419_2024_6736_MOESM1_ESM.pdf-22-WIPI2

Genes (59): ABCC10 ALKBH5 ARHGEF9 ARID3B ATF3 ATOH8 CCDC116 CEACAM19 CHGB CIT CNTNAP2 COL12A1 DENR EIF3F ELF3 EPDR1 FAM110A FAM162A FSCN1 GTPBP2 H1-2 KCNE4 KCP KHNYN LIFR MARK4 MBLAC2 METTL15 MYO5B NDUFS6 PECR PHF5A PHLDB2 POLR3H PSMB8 RNF157 SAA1 SLC1A3 SLC5A10 SLC7A5 SNX12 SOCS3 SPCS3 STING1 SWAP70 TMEM8B TNFAIP3 TP53INP2 TRIM22 TRIM44 TSPAN33 USB1 ZNF134 ZNF395 ZNF514 ZNF664 ZNF721 ZNF774 ZSWIM9
Column: 41419_2024_6736_MOESM1_ESM.pdf-23-DENND2A

Genes (55): AARS1 ADAM22 BFSP1 C1QTNF2 CALU CAMK2G CD82 CNTD1 CSF1 DDIT4 DNHD1 ELAVL2 ENG F2R FBXO46 GFOD1 GRB2 H2BC12 HDAC1 HMGA2 IFIT2 IGBP1 ILRUN KLHL2 LEPR MAP3K10 NOC3L NOL9 NPTXR PARP9 PGF PLEKHG3 PLPP6 PRDX4 PROB1 PTPN9 RCC1 RPN1 SALL4 SELENOS SLCO2A1 SLCO4A1 SOHLH2 SPAG1 ST3GAL5 STX1B TECPR2 TRIM5 TTC32 UBP1 WDR45 WNT5A ZKSCAN5 ZNF362 ZNF629
Column: 41419_2024_6736_MOESM1_ESM.pdf-24-RAC2

Genes (54): AK4 ATP11C ATP8B3 BCL7A CASQ2 CENPH CFAP70 CLCN6 CRMP1 CRYL1 DACT3 DAPK1 DPH3 DPYSL2 DTD1 EFHD2 FLG GPR180 GRPR HBEGF HERC6 ICA1L IL1A IL34 KIF5C LASP1 LIPH MAMLD1 MAP2K6 MAZ MYH15 PARP10 PDXK PEG10 PPIF RBMS2 SCML2 SELENOF SMIM29 SNIP1 SPRED3 STAT5A SV2A TBC1D7 TMEM192 TMSB15A TRAPPC5 TRIM73 TSKU UBFD1 VOPP1 ZNF397 ZNF426 ZNF83
Column: 41419_2024_6736_MOESM1_ESM.pdf-25-HELLS

Genes (57): AGPAT5 AGT ALDH1L2 ANKRD24 ARPC1B ASB9 ATP8B1 BMF BTBD7 C19orf47 CCDC74B COL6A3 CTSS DMGDH DNASE1L2 E2F2 ERLIN1 FBXO17 FGD6 FNBP1 GRIK3 HAPLN3 KCND1 LINC02798 MPG MTSS2 MYO7A NHLRC3 PANX1 PDK3 PEAR1 PHETA1 PINLYP PLCB4 PPP1CB PRTG ROBO4 RTKN2 SAR1A SBDS SLC22A5 SLC43A2 SLC8B1 TCOF1 TJP2 TNFRSF9 TUT7 UBN1 UGGT2 UMAD1 ZBED4 ZFHX4 ZFYVE21 ZNF227 ZNF263 ZNF41 ZNF527
Column: 41419_2024_6736_MOESM1_ESM.pdf-26-CASP2

Genes (57): ABCC11 ACER2 ADAMTS3 ADNP ANKRD1 ARL15 ATP6V0B ATP6V1G2 C2orf15 CALM2 CAMK1G CDKL3 CEP350 CMTM7 CNST CORO1A CSE1L CXCL16 CYB5R5 DPH5 DUSP2 ENPP2 FAM13C FAM47E GLCE GPSM3 GXYLT2 INTS4 ISCA1 KPNA5 LMO1 MAPT MED12L MX2 NTRK2 OSTF1 PCDHA11 PCDHGB1 PLA2G3 POT1 PSG1 PYGB RAB11FIP1 SH3BGR SUN2 SUSD4 TAF8 TMEFF1 TMEM130 TRIM74 TTC33 UQCC3 VASN YJEFN3 ZFAND3 ZNF738 ZP1
Column: 41419_2024_6736_MOESM1_ESM.pdf-27-LYRM9

Genes (47): ASTN1 ATP11A BCL2 C3AR1 CD44 CRIP2 DIRAS1 DOK4 DPYSL5 DUSP3 EPS8L1 FAM3A FSD1 GNG7 HOXC10 HUS1 JCAD KRT19 MECOM MELK NFKBIE OMA1 ORAI2 OTUB1 PDCD1LG2 PLEKHO1 PNPLA3 PPIL6 PTCH1 STK17B TIGD7 TMEM154 TMEM240 TMEM255B TRIM47 TRIM52 TTC9 VANGL2 WRAP53 WRN ZNF480 ZNF528 ZNF667 ZNF707 ZNF71 ZNF875 ZSCAN30
Column: 41419_2024_6736_MOESM1_ESM.pdf-28-LINC00888

Genes (47): ACER3 ANXA8 APOE C2CD4C CACNG7 CIRSR COL24A1 COLQ DBNDD2 DDR2 DES ESAM FAM110B FOXO6 GPR160 HEMK1 HSPB7 KBTBD8 MEX3D MPZL1 NOD2 NOTUM NUTM2D OPN4 PAK6 PCDHGA1 PDZD4 PIGZ PLA2G15 PLEKHG4 PPP1R14B PRAG1 QRICH2 RASGRF1 RBM38 SEMA6C SP110 SSC4D ST8SIA2 SYNGR3 TBC1D2 TPPP3 TRIM59 TSLP USP31 ZCCHC2 ZDBF2
Column: 41419_2024_6736_MOESM1_ESM.pdf-29-AL391280

Genes (55): ADAMTSL1 ADM CA2 CASP3 CASZ1 CEBPD CSGALNACT1 DLX4 EFNB3 EID2B ELOA FOXS1 FRMD4B FSBP GLI2 HES7 HOXA7 HOXB9 KBTBD11 KCNH5 KIF23 KRCC1 LEF1 LLGL2 LMBRD2 LRRC37A3 LRRCC1 MAPK13 MUC20 NCR3LG1 OPRL1 OTOGL PLEKHA8 PRSS33 PRX RASD2 RFX7 RHOV RPRD1B SHISA2 SLC39A9 SOWAHD SUPT16H SUSD5 TJP3 TMEM186 TMPRSS5 TRIM6 TRPC3 TXLNB USP18 ZKSCAN1 ZNF605 ZNF844 ZNF845
Column: 41419_2024_6736_MOESM1_ESM.pdf-30-STAC2

Genes (50): ABCG1 ADSS1 ALB BCAP29 CARNMT1 CASKIN1 COL11A2 CSF1R EPHB3 GGT1 GRAMD2A H2BC11 HILPDA IER3IP1 IFT43 IL27RA JPT1 LBH MRM1 MUC16 NINJ2 P2RY11 PLEKHA6 PLPP4 PLSCR4 PPFIA3 RAB27B RASGRP1 RASSF2 RNASET2 RTN4R SAMD14 SESN1 SGK3 SH2D3A SLC23A2 SLC36A1 SMPDL3A STOX2 TACSTD2 TEN1 TLCD2 TMOD1 TSPAN12 ULK2 UNC5B ZNF202 ZNF24 ZNF594 ZNF680
Column: 41419_2024_6736_MOESM1_ESM.pdf-31-PDCL3

Genes (52): ACSS1 AGAP4 AKR1C1 AQP1 ATP1A3 CAPN6 CASTOR1 CCDC87 CISH CLDN15 CNPY4 COPZ2 DHRS2 DIRAS2 EBI3 EFNA3 ETFRF1 FAM174B GALNT12 GPATCH1 H2AC18 H2AC19 H4C15 HTRA3 IER2 JAG2 LAT LDB3 MSX2 OGDHL PCDHGA5 PECAM1 PIGU PKD1L1 PKDREJ PRSS8 PRUNE2 PSG5 RMI2 SEMA6D SERPINB8 SLC30A3 SLCO1B3 SPACA6 SULF1 TBKBP1 TMEM35B UNC13D VWF ZNF585B ZNF684 ZNF761
Column: 41419_2024_6736_MOESM1_ESM.pdf-32-PHYHIPL

Genes (38): AFF3 AHRR ASIC3 ATPSCKMT CACNB4 CAVIN2 CFAP58 CNTN1 DEPDC4 FAM111A GDF1 GDPD5 HEPH KLC3 LRRC4 MGAT4A MXRA8 NINL NUTM2A PIK3AP1 POU2F2 PRR36 RALGPS2 SERPINA1 SLAMF7 SMIM10 SOCS1 SPTB STARD5 TLCD1 TMEM171 TRABD2A TRAF1 TRIM55 UHRF1 VGF ZNF610 ZNF691
Column: 41419_2024_6736_MOESM1_ESM.pdf-33-ADGRG5

Genes (43): AFG1L AMY2B CCNO CECR2 CMPK2 COL9A2 CP DIPK1B DNASE1 DOCK2 DRD4 EPB41L4B FBF1 FILIP1 GOLGA6L9 H3-7 H3C15 ID4 LHFPL4 LTBP2 METTL21A MOB3B MYL5 NDST3 NUDT11 PKIB PTK2B RASL10B RETREG1 RTN4RL2 SEPTIN3 SLC2A10 SNAI2 SPOCK2 SQLE TFAP2E UPK3BL1 UQCC6 ZC3H10 ZNF174 ZNF18 ZNF347 ZNF791
Column: 41419_2024_6736_MOESM1_ESM.pdf-34-LINC02804

Genes (41): AGFG2 ARHGEF19 CA10 CACNA2D4 CBFB CCDC40 DCHS2 ERV3-1 EXPH5 F11R FOXF2 H3C14 HHIPL2 IGSF10 IL11 KIAA0319 KLHL32 KPTN MAB21L1 MAPRE2 MIPOL1 NFATC4 NMU PIK3IP1 PRH1 RBM43 RDH5 REEP1 RNF43 SKOR1 SLC29A3 SLC2A14 TCF7 TMEFF2 TMEM51 TMEM71 TMEM74 TRIM36 VASH2 ZNF17 ZNF26
Column: 41419_2024_6736_MOESM1_ESM.pdf-35-GPRIN3

Genes (46): AMPD3 ASB13 ASMTL BBC3 BIRC3 BTN3A3 CCRL2 CDH12 CHI3L2 CLDN2 CLHC1 CPEB2 DCHS1 ESRRB FAM43A FAM86B1 FGF9 FIGNL2 GLYATL2 GPR63 H3C6 INSIG2 IRX3 NALF1 NANOS1 NECTIN4 NKX2-1 NUP35 PHEX PKD1L2 POMK RENBP RORC SLC12A7 SLC16A10 SPAG8 SPON2 SYP TCEANC TMCC3 TMEM225B YBEY ZNF33A ZNF525 ZNF616 ZNF772
Column: 41419_2024_6736_MOESM1_ESM.pdf-36-AC009090

Genes (43): ADAM28 APLN ARHGAP15 CCDC146 CCDC74A CDKN1C CHRD CMKLR2 CPA5 DLX2 EVI2B FAIM2 FAT3 HRH2 IGSF9 IRAK1BP1 KCNE5 KRT17 KYNU LHX1 MARCHF10 NAALADL2 NCALD NFATC1 OSBPL5 PCCA RALB RCOR2 SCRG1 SLC29A4 SLC6A16 SPMIP4 STEAP1 SYT12 SYTL2 SZRD1 TBC1D30 TIAM2 TRNP1 VGLL2 WDR5B XAF1 ZBED8
Column: 41419_2024_6736_MOESM1_ESM.pdf-37-CYP2E1

Genes (44): ANOS1 ARL14EPL BCL2L11 C1QL4 CAPN3 CDC14C CEL CSPG4 DDIAS DNAAF11 DNM3 GAP43 GCNA GPRASP3 HAUS2 IGSF11 IL23A KIF21B LIN7A MCF2L2 MOV10L1 NRN1 OTULINL PDE2A PTGER4 REPS2 RTL3 SCN5A SCN9A SHF SLC4A4 SLX9 SMIM10L2A TACC1 TDRP TINCR TMEM121 UBXN8 ZNF184 ZNF253 ZNF440 ZNF599 ZNF714 ZNF804A
Column: 41419_2024_6736_MOESM1_ESM.pdf-38-PLCL1

Genes (41): ACVR1C ADAMTS6 ADGRE1 AK5 ALDH3A1 AMH BAHCC1 BIK C1S C7orf57 CCDC159 CCDC62 CDRT4 CRYBG2 DFFB DNAI4 ELAPOR2 EML6 ENKUR FBXW10 FST H4C14 INO80C KDM8 LRRC2 LRRC39 METTL27 OPLAH PLLP RSKR SFN SLC45A1 SLC4A10 TLR6 TMEM59L TPH1 TPRG1 ZHX1-C8orf76 ZNF177 ZNF658 ZNF681
Column: 41419_2024_6736_MOESM1_ESM.pdf-39-CD24P4

Genes (41): APCDD1 APOBEC3D AQP3 ATP6V1E2 CNN1 DNAI3 EAF2 EDARADD EPB41L3 FAM131C FAM217B FKBP1B GALNT18 HSPA6 ITPKA KCNH8 KIAA1614 KRABD2 LHX6 LYNX1 MATN1 MSLN NFE2 OTX1 POLI PRRG1 RNF112 SEPTIN5 SH3TC1 SLFN5 ST6GALNAC2 STRC TLE2 TNFAIP8 TTLL11 TUNAR ZACN ZNF501 ZNF565 ZNF670 ZNF718
Column: 41419_2024_6736_MOESM1_ESM.pdf-40-TP53I11

Genes (36): ABCG2 ACSBG1 ADCY5 ADGRG2 ASB12 ASPRV1 C12orf60 CACNA1E CCDC39 CENPV CFAP20DC CLDND2 CYP46A1 ESRP1 GEN1 HLX HOXC5 IQCN MAMSTR MDH1B MORN1 NOTCH2NLB NUDT10 PAQR6 PAX2 PCDHGA4 PCDHGB3 RAB17 RND2 SACS SELENBP1 SNORC SOBP SVEP1 TMEM267 ZNF423
Column: 41419_2024_6736_MOESM1_ESM.pdf-41-NBEAP1

Genes (27): ABCA12 ALDH8A1 ALX4 C6orf52 CATSPER2 CHAMP1 CIPC CITED4 ELL3 ERBB3 FAM167A GCOM1 GSTT2 GSX2 INHBE KIF9 NOSTRIN NRARP ODAD4 RPS6KL1 SCARF1 SYT14 TIGD1 TMEM92 TNXB UCN ZGLP1
Column: 41419_2024_6736_MOESM1_ESM.pdf-42-SELENOM

Genes (19): CACNB4 CRK CSF1 CSF1R DDIT3 DUSP3 FLNB GNG12 GRB2 IRAK1 KDR KITLG MAP3K14 MECOM MKNK2 PDGFA RAC1 TGFA TGFB2
Column: 41419_2024_6736_MOESM1_ESM.pdf-46-gene_name

Genes (12): CRK CSF1R DUSP3 GNG12 GRB2 IRAK1 KDR KITLG MAP3K14 MECOM PDGFA TGFB2
Column: 41419_2024_6736_MOESM1_ESM.pdf-47-Unnamed_0; 41419_2024_6736_MOESM1_ESM.pdf-48-gene_name

Paper: PMC11148022
